Paper: PMC6435000
Source: Rummagene, which extracts columns of genes from supplementary tables. Genes are given as human symbols even where the study used another organism, and not in the table's order.

Column: Table_1.docx-0-Activation_apoptosis_panel
Caption: All the detailed information of the antibodies used in this trial is listed in **Supplementary Table 1**  List of antibodies used in each panel  Click here for additional data file
Genes (5): CD8A, B3GAT1, CD4, CD38, FAS
